Paper: PMC10824602
Source: Rummagene, which extracts columns of genes from supplementary tables. Genes are given as human symbols even where the study used another organism, and not in the table's order.

Column: IWJ-21-e14399.nxml-TABLE_2-Target_gene
Genes (5): EGFR, KLF6, PIK3R3, PTCH1, RCAN1

Column: IWJ-21-e14399.nxml-TABLE_3-Target_gene
Genes (7): CCN2, DNMT3A, FBN1, HIF1A, PTEN, TAF15, ZNF148
